Paper: PMC8817105
Gene lists read by software from the paper's tables and supplementary files (Rummagene). Names were converted to human gene symbols, whatever the organism studied; row order is not kept.

Column: 7631456.f2.docx-0-Gene
Caption: Table S1: correlation analysis on 94 PCGs and 9 lncRNAs  Click here for additional data file
Genes (72): CHMP4C, RAB25, OTOL1, RASL10A, PEX13, HNF4G, ABCA8, PLN, FMN2, BACH2, SEMA6D, F11R, TP63, TEKTL1, CHUK, JAM2, DNAJB1, TIMMDC1, IFT70A, TECPR2, FAM32A, VRK2, WSCD2, TLL1, NSUN7, RASEF, OIT3, KCNA1, KRT78, RNPEP, CIITA, ARHGEF35, MED26, C7orf25, KRT75, MPZL1, GNGT2, RNASE11, SLK, NNAT, MYBPC1, ZEB2, VMAC, MTX1, TDRD5, SRSF9, RAB5A, TMCO1, KRT73, PDCL3, DNAJC1, SUMO1, GORASP1, KANSL2, TRIM38, SACK1H, SLC33A1, DBX2, GABRA6, CHN1, CHRNA7, ABCD2, MS4A12, SYNE1, CNTN1, GPD1, MYNN, CD46, CREB3, CARD6, EPCAM, ABCA9
